Gene lists read by software from the paper's tables and supplementary files (Rummagene). Names were converted to human gene symbols, whatever the organism studied; row order is not kept.

Genes (17): STAC3 ATP2A2 RYR1 JPH2 CASQ2 ATP2B4 CACNA1S JPH1 ATP2A1 ATP2B1 TRDN SRL JSRP1 CACNA2D1 CACNB1 STIM1 CASQ1
Column: PMIC-22-0.nxml--Gene_name
Caption: the last two decades and has resulted in the mass spectrometric identification of over **1**  Proteomic profiling of key components involved in the regulation of the excitation–contraction–relaxation cycle and calcium homeostasis in skeletal muscleRYR1CACNA1SCACNA2D1CACNB1CASQ1CASQ2SRLTRDNJPH1JPH2JSRP1STAC3STIM1ATP2A1ATP2A2ATP2B1ATP2B4

Paper: PMC10078611
